Paper: PMC7746233 (part 1 of 2)
Gene lists read by software from the paper's tables and supplementary files (Rummagene). Names were converted to human gene symbols, whatever the organism studied; row order is not kept.

Column: elife-61405-fig6-data1.xlsx-CMK_WT_4hr_vs_0hr_DESEQ-Ensemble_ID
Caption: STAG2-/- and regulation pattern (up- or downregulation). Source data is available for C,D in **Figure 6—source data 1**  Gene expression data for Figure 6
Genes (526): PANK1, PIM1, USP33, MACIR, MID1IP1, FGFR3, UBASH3A, PDK2, PRXL2B, NCALD, SAMSN1, FOSB, PRDM1, AQP1, ADORA2B, CNKSR3, PHACTR4, TIPE1, SLC27A3, OSBPL6, TRIM6, PIK3R5, DNAJC18, EPHB4, SIPA1L3, SLC11A2, MBD5, TSPAN5, HIBCH, RHD, ABHD10, CDK6, RFX2, NLRC5, SDF2L1, RGS19, MORC3, RASA3, TRUB1, CDH24, EFHC2, SAMD12, EXOC6B, LRP2, DLC1, MTMR4, CYTH4, PIM2, ITGA4, SLC20A1, NLRC3, C1orf226, WNT3, PPM1H, FAM117A, FZD7, PTPN13, AHR, PNISR, ZBTB21, ACSL1, CDC42EP3, MPL, KCTD18, CEMIP2, CD44, ATF5, LMO7, KCTD17, TBC1D5, RRN3, BCL9L, ROCK2, PACSIN3, ELK1, KCTD5, GCNT1, PMAIP1, SOCS3, CACNA2D3, APLN, SPRY1, TAF1D, CLK1, NAPB, ANKRD42, CPEB4, ZC3H4, EPB42, TMEM87B, PLD6, TSC22D4, MB21D2, ANKRD13C, ENDOD1, AFF1, LPCAT1, MRPL16, FST, KIF21B, ARHGEF3, HSPA8, SS18, IVNS1ABP, IGSF3, DGCR2, NCKAP1, TEK, DYM, MAP3K2, DACT3, CHSY1, TP53RK, RHEBL1, MTHFD1L, CDK17, CHD7, HSPA5, ARG2, PRIM2, TRAM1L1, FARS2, SLC12A2, ELOVL1, ENC1, PEAR1, FERMT1, OSM, DDX5, ABCB1, DYNC2I2, KIFAP3, KRCC1, SYNE3, YIF1B, PROX2, IDH1, CMPK2, APC, RNF167, XBP1, CISH, PRDM5, PTGER3, DHCR24, RIPOR2, TGFBR1, FOXJ2, TNFRSF11A, SMPD2, DHRS3, TP63, MGAT4A, ACACB, HADH, THSD1, TNFAIP8, PPP1R10, NKD1, AMPD3, GALE, PTH2R, NBAS, SMURF2, CHSY3, LRRC32, SESN3, TRAF4, RNF43, TUG1, C11orf21, NPRL2, MPPED2, STAR, PLEC, PBX1, CDKN1C, CTTN, ALDH1B1, HS6ST1, APOBR, CHST2, MPZL3, BMP6, SUOX, PRKG2, DIXDC1, ZNF672, EMB, PGP, NSDHL, PTPRG, SLC35A3, LYSMD2, SLFN11, ARHGAP31, STYXL2, RTKN, ZNF821, SLC67A2, MAVS, NXF3, MAML1, TIMP3, RNF168, ZBED11, RUNX1, TSEN34, CSF2RB, LCOR, TES, PHLPP1, UNC45A, TGM2, GJA3, PLEKHO2, HSH2D, MVK, MAP3K1, IL10, KCNN4, TMEM223, LRRC75A, DHTKD1, STARD13, CERS2, PLA2G15, AFMID, WNT5B, CEP128, NEDD4L, ANKH, TMEM65, HSPH1, ASF1B, CCR7, DOK4, SACK1A, EPHX2, CYB561, PPP1R16B, ST3GAL2, CD226, TRIM33, ADAMTS1, HAVCR2, SLC9A7, WDFY2, ZBTB1, FCHSD2, DUSP10, GPR161, MCM3, RNF141, TMBIM1, TPCN1, TTC32, DMXL1, SPOPL, LDLR, ANKRD9, NFIA, SPR, BCL2L12, OSBPL8, RFFL, DAB2IP, PAK1, TSC22D1, TNS1, IL1B, ZFP36L2, TMEM106C, ZNF596, CRPPA, TLCD1, SIAH2, MYO10, ANO10, CYP19A1, TLN2, TMEM108, ECE1, TEX15, RCAN1, JAZF1, DHRS9, XYLT1, MGAT1, DUSP2, BMPR2, RHCE, COLGALT2, CALR, PRR9, MYO3B, FOXO4, PDLIM5, FOXO3, SLC30A5, CRYBG1, SEC14L2, SMARCAL1, HK2, GGA2, SDCCAG8, ZBTB25, NRROS, SOX4, LGR4, CASS4, LTB4R, PTK7, ITSN1, CDK2AP2, CABLES2, CTTNBP2, SYNJ2, CLIC2, AFAP1, MLLT1, KCTD13, HOXD12, FKBP4, GLUL, KIF3A, CNR1, ELF1, ZNF280D, BIRC2, TRIM5, CD99L2, PDZD8, TBCK, DHRS13, C20orf204, FAM120C, ST3GAL6, ZNF717, CXXC5, SLC2A3, ATF7IP2, PRICKLE1, SLC48A1, RHOB, TYRO3, THBS1, GOLIM4, MSRB1, KIF1C, INTS9, SPECC1, SLITRK6, MPST, DDX43, TTC39B, PAQR8, EPAS1, DPYSL2, FN3K, LRRC42, CTR9, CCER2, MBLAC2, ID1, KIF1B, RPAP2, GPRC5C, ST8SIA4, IER3, MALT1, QKI, NOTCH1, CAMSAP2, ZBTB38, VDR, GFI1B, TNFSF14, SASH3, SH3RF1, USP7, RGS16, MSMO1, GALNT10, ARHGEF12, S1PR1, TUBB1, CRLS1, SCAPER, ERN1, FSIP1, PMM1, GAPT, RAP2C, MMUT, PTPN12, SESN1, DISC1, DCAF16, CTIF, ANGPT1, PPARA, CD2, ADAMTS19, ZDHHC14, FBH1, NSMF, GATAD1, ST8SIA1, ANKIB1, EFNB2, MARCHF8, PLEK, PAPSS2, ILK, MANF, GJB2, RGS18, MARCHF2, MECOM, ELP4, NFE2, PCYT1B, EPHA1, WWC2, NDFIP2, FHDC1, FAM43A, SLC9A3, CELF2, SORBS1, PGBD5, AFTPH, STRIP1, ZNF429, AGAP1, NFYA, RNF24, HEY2, MEF2A, MCCC1, IL9R, MEIOC, DAPK1, NOS1AP, POC1A, GPCPD1, DGAT2, DAAM1, GPR68, NRIP1, MACO1, RSAD1, GBGT1, PCGF5, JUN, NABP1, SKI, GCLM, SEMA7A, ZNF469, GNA15, GJA4, VEGFA, PREX1, ZCCHC14, GATA1, ZMYM3, ALX3, YIPF1, BDH1, MTHFD2L, PLEKHH3, ARMC8, LURAP1L, IKZF2, GPAT3, PGAP4, FHIP2A, SACK1D, BAMBI, OPRL1, TBC1D22B, THADA, WASHC4, PHLDB2, MBOAT7, EFNB1, MMD, IL6R, BTAF1, INPP4B, ANKRD50, ATP1B1, CPS1, SLC9A9, KCNK6, CPSF6, PBXIP1, BNIP3L, PARP8, GOLGA8M, CRB2, SGMS1, PIR, NRM, PTPRB, LANCL2, TNRC6A, DUSP5, ARHGAP18, PRIMPOL, CLIP2, TFDP2, SYTL4, C5orf15, RELB, ABHD5, MICALL2, CEP135, THRA, RAI1, ATP13A4, STRIP2, INO80C, SMAD7

Column: elife-61405-fig6-data1.xlsx-CMK_WT_4hr_vs_0hr_DESEQ-hgnc_symbol
Caption: STAG2-/- and regulation pattern (up- or downregulation). Source data is available for C,D in **Figure 6—source data 1**  Gene expression data for Figure 6
Genes (526): SLC12A2, BAMBI, DGCR2, C1orf226, GPR161, EMB, GGA2, INTS9, MTHFD2L, RRN3, MMUT, SACK1A, PRR9, MSMO1, DISC1, SCAPER, ARHGAP18, CDK2AP2, ALX3, SMARCAL1, PRIM2, DACT3, SLC27A3, CHST2, CALR, FOXO4, FSIP1, JAZF1, SH3RF1, RNF24, RFX2, SLC9A3, CD2, PCYT1B, DPYSL2, PEAR1, FAM43A, NOS1AP, MTHFD1L, MAP3K1, PLEKHH3, NFE2, KCTD17, ELOVL1, MYO10, LGR4, ARMC8, FOXJ2, MRPL16, MGAT4A, MPPED2, DOK4, PTPRB, DYM, C20orf204, HOXD12, TFDP2, KIFAP3, SAMD12, CYTH4, THRA, EPAS1, PLEK, CXXC5, EFNB2, MANF, NSMF, DUSP2, TRIM5, CPEB4, FZD7, RELB, INPP4B, GPR68, PDK2, QKI, ADAMTS19, PGP, ATF7IP2, DHRS13, PPARA, MEIOC, NRIP1, RHOB, CTIF, TGFBR1, RSAD1, LDLR, EXOC6B, SLC67A2, RGS16, CHSY1, MCCC1, TSC22D1, ANO10, CCR7, FHIP2A, ABCB1, GALNT10, SESN3, FOSB, ABHD5, PPP1R16B, SLC2A3, NOTCH1, SYNE3, CD226, RGS18, CRPPA, PLA2G15, SLITRK6, BMPR2, NLRC5, SACK1D, ANKIB1, SPOPL, ARHGEF12, DAAM1, MB21D2, GOLGA8M, CTTNBP2, TMEM106C, DIXDC1, DUSP5, PMM1, TRAF4, PMAIP1, ENC1, KIF1C, RPAP2, MBD5, MPZL3, JUN, MPST, MCM3, ZNF672, AFMID, BTAF1, PARP8, BCL2L12, NAPB, CTR9, PHLDB2, PPM1H, TMEM223, TBC1D5, LTB4R, CLIP2, IL9R, PAPSS2, WDFY2, MAVS, KIF3A, SDF2L1, MACO1, PRDM1, HAVCR2, NSDHL, ALDH1B1, ZBED11, POC1A, WNT5B, RHD, ZBTB21, PBX1, ARG2, PLEC, WASHC4, ATP1B1, CD44, MT-ATP6, SMAD7, AFAP1, CSF2RB, PTPRG, PTGER3, MT-ATP8, IL6R, PANK1, CEP128, ZNF469, DLC1, DDX5, ANGPT1, IL1B, ELF1, PAK1, SORBS1, PIK3R5, FN3K, ST3GAL2, TES, ZNF596, BMP6, ENDOD1, KCTD13, PRXL2B, RCAN1, GJA4, APOBR, CLK1, LRRC32, CHSY3, OSBPL8, RNF141, LMO7, RAP2C, YIF1B, ANKRD42, TP63, PTK7, MPL, NABP1, KCNN4, CERS2, HSPA5, ANKRD50, SPRY1, CEP135, DAPK1, PAQR8, MAML1, LRRC42, LANCL2, DYNC2I2, FST, ARHGEF3, PRDX1, CDK6, SYTL4, TSPAN5, TNFAIP8, SLC35A3, HSPA8, SYNJ2, MSRB1, SPR, PDLIM5, KIF21B, MTMR4, DGAT2, LCOR, SEC14L2, MEF2A, AFTPH, AGAP1, AQP1, DUSP10, PTPN12, SLC9A9, ZBTB25, DHRS3, DHCR24, CPSF6, RTKN, TAF1D, GCNT1, TNFSF14, CABLES2, AMPD3, SASH3, ACSL1, CYB561, TRIM33, GATA1, EFNB1, PIM2, PTPN13, ST3GAL6, GNA15, ZC3H4, PBXIP1, IL10, GALE, SDCCAG8, ANKRD9, LRP2, CD99L2, TLN2, SIPA1L3, DMXL1, ATP13A4, MACIR, FKBP4, ID1, TBCK, TUG1, CNR1, CEMIP2, WNT3, NPRL2, GJB2, XYLT1, TNS1, ZNF429, RGS19, TGM2, OSBPL6, TEK, LYSMD2, FBH1, PLD6, CMPK2, USP7, TRUB1, TSC22D4, NFYA, RUNX1, NEDD4L, SGMS1, ZNF821, IDH1, BIRC2, MALT1, GAPT, SPECC1, ZBTB1, TP53RK, PRDM5, ZFP36L2, EFHC2, ERN1, TSEN34, UBASH3A, SEMA7A, RNF167, BDH1, ZCCHC14, SLFN11, FERMT1, COLGALT2, KCTD18, ELK1, GFI1B, SUOX, ADAMTS1, SS18, TPCN1, FAM117A, HK2, SLC48A1, NBAS, KCNK6, CISH, DAB2IP, NRM, VDR, CDH24, NXF3, BTBD8, TIPE1, NCKAP1, NRROS, ROCK2, RHEBL1, LURAP1L, TRIM6, HIBCH, MGAT1, CNKSR3, ADORA2B, UNC45A, PACSIN3, TTC32, CRB2, USP33, LPCAT1, ZNF717, PREX1, HSPH1, ITGA4, PTH2R, C11orf21, CHD7, CASS4, ATF5, SLC20A1, SMURF2, CELF2, OPRL1, GPCPD1, MVK, RASA3, TMEM87B, IKZF2, TYRO3, BNIP3L, HEY2, PLEKHO2, STARD13, ZNF280D, DNAJC18, GCLM, DHTKD1, SKI, VEGFA, SESN1, ITSN1, SLC30A5, PROX2, FCHSD2, DCAF16, GBGT1, TMEM108, RNF43, S1PR1, APLN, DHRS9, FOXO3, EPB42, PIM1, CTTN, TBC1D22B, CPS1, PRICKLE1, PRKG2, HS6ST1, FGFR3, EPHB4, CDC42EP3, XBP1, AFF1, IER3, EPHX2, ANKH, TMEM65, PHLPP1, INO80C, PDZD8, SLC11A2, DDX43, GJA3, ASF1B, SOX4, ECE1, STAR, CYP19A1, TIMP3, IGSF3, TMBIM1, STRIP1, EPHA1, HADH, PGBD5, SAMSN1, WWC2, KCTD5, PCGF5, ARHGAP31, CACNA2D3, PGAP4, PRIMPOL, RIPOR2, TLCD1, ACACB, GATAD1, BCL9L, FAM120C, CCER2, RAI1, TNRC6A, RHCE, PCDH20, TRAM1L1, SIAH2, ZDHHC14, LRRC75A, ELP4, MMD, YIPF1, MAP3K2, MICALL2, GLUL, CDK17, THBS1, MLLT1, NCALD, PHACTR4, APC, RFFL, ZMYM3, FHDC1, ST8SIA1, ANKRD13C, MBOAT7, FARS2, SLC9A7, CAMSAP2, PNISR, NFIA, CRLS1, NLRC3, GOLIM4, GPRC5C, NKD1, CDKN1C, ST8SIA4, SOCS3, IVNS1ABP, ILK, PIR, MID1IP1, AHR, THSD1, C5orf15, CLIC2, TEX15, MYO3B, HSH2D, THADA, TNFRSF11A, NDFIP2, RNF168, OSM, MECOM, ZBTB38, TTC39B, PPP1R10, KRCC1, TUBB1, MBLAC2, ABHD10, STRIP2, SMPD2, KIF1B, MORC3

Column: elife-61405-fig6-data1.xlsx-CMK_STAG2mt_4hr_vs_0hr_DESEQ-Ensemble_ID
Caption: STAG2-/- and regulation pattern (up- or downregulation). Source data is available for C,D in **Figure 6—source data 1**  Gene expression data for Figure 6
Genes (821): THUMPD1, CDKN1C, GALNT10, GOLIM4, TREML2, PIM1, DDHD1, SFMBT1, SAMD12, CYP19A1, ITPKB, NLRC5, DACT3, CMPK2, CMAS, EHMT2, LURAP1L, CMIP, MMUT, SFPQ, MICAL3, ZFP36L2, KIF21B, PMS1, SUSD1, TBL1XR1, TES, GCLM, IFNGR2, SHMT1, WASHC4, ZNF175, NARF, ARHGAP31, LPAR2, NHSL3, P2RX5, DGKH, CHSY3, CD48, ZSWIM6, ARID5A, RBMS1, VIPAS39, GMPPA, SMC5, PHTF2, THAP8, PPP1R10, POLA2, WBP1L, ARMC8, UCP2, TRIM6, PPP6R3, KIFC3, ITSN2, CD58, MPV17L2, KIF20B, RFX1, MYO3B, MIDEAS, USP33, SLC30A5, ZNF641, PTPN12, IL10, SASH3, MAN1A1, FOSB, ATP13A3, RSAD1, GPA33, EPDR1, ABCB1, JADE3, MARCHF2, SH3TC1, BMP6, SP2, KLF13, SLC8A3, PRKG2, DGAT2, CYB5R1, CD82, HIPK3, GYPE, RPUSD3, ITSN1, ZNF469, KRCC1, DENND1B, DHTKD1, TMEM129, ARF4, ZBED4, XAF1, WNT3, SUOX, LCOR, FAM110A, TRIM33, KCND1, DUSP10, TASOR2, SYNJ2, SPIN4, ILKAP, KMT2C, SLC29A2, MYO10, SLC27A6, KDM2B, ZNF821, PPP1R16B, SMG1, INKA1, EPS15, RNF103, TRIM5, GJB2, COQ8B, PLEKHA7, REEP5, LRCH1, LEMD3, SLCO4C1, ARHGAP27, MS4A3, DENND5A, COA3, INTS6L, DAB2IP, SLC3A2, HECTD1, NFIA, INAFM2, PLEC, LTO1, GFI1B, ALS2, AP5B1, TMX4, ARHGEF12, BTRC, MVK, ERF, IVNS1ABP, ABCD3, BAZ1A, SWAP70, CDK17, NSMF, TXNRD1, TULP4, HAVCR2, ERLEC1, SDC4, UBC, EEF2K, SPC25, RTKN, GMPR, ACSL1, NFAT5, PTBP3, MARCHF8, PSD4, CBFB, TLK1, GRK5, ZNF407, SRRD, ATF5, AFAP1, TMBIM1, FAM117A, LUC7L3, RNF166, EPHA1, LSG1, WRNIP1, PGPEP1, LRRC42, SACS, CD79B, PIGP, TSC22D3, ZNF296, PODXL, GPR35, EAF2, P2RY11, CMTM3, CCR7, RHOH, CHD9, DDX5, SMURF2, SLC48A1, TIPE1, NOS3, MLLT1, CLIC2, GALE, RINL, STX1A, RNF43, CDC42EP2, ITGAV, FIG4, EEIG2, PRICKLE1, NOTCH1, NOM1, BMPR2, RDH10, FYTTD1, SH2D1B, ATF7IP2, EP300, GGA2, DNAJB1, MSRB1, RFX2, ASTN2, SULT1B1, SKIL, SLX4, BDH1, MCCC1, BTN3A1, ANKMY1, SLC71A2, MTHFR, TSPAN14, COG6, OSM, KDM5B, TMEM63B, CHKA, HELZ2, ACOT13, FGR, CDK6, OBI1, BTBD7, ANKRD50, MTHFD1L, CHSY1, COPS7A, MMD, LIPE, SPRED2, PPP4R1, CHD7, ZCCHC14, PANK1, APC, ETV3, IFFO2, ARFGEF1, ZNF853, USP7, RIPOR2, CD226, CASS4, DMPK, KCTD5, FSIP1, OLFM2, FKBP4, MAP3K1, MICAL2, NCOR2, MYD88, RAPGEF3, DNASE2, SPRY1, GP5, TIPE2, SLC7A11, ARHGAP11A, ARFIP2, EPHB4, MAPKAPK2, CAMSAP2, BNIP3, PPM1H, KCMF1, NEK6, QKI, TDRKH, MECOM, SPECC1, FOXO3, GATAD2B, SPEN, PNPO, MKNK2, NINJ1, RFFL, AMOTL1, SAMSN1, NOS1AP, STYXL2, ITGA4, IL16, QSER1, RHOF, RASA3, PSKH1, TMEM87B, FMNL3, PYCR3, GFM2, ATG10, MRFAP1L2, FARS2, PTPRB, TBKBP1, S1PR1, PAQR8, INSIG1, DAPK1, GRAP, PREB, MAP3K2, INO80C, ROCK2, MORC3, ADGRG1, MPST, ZC3H4, KRAS, GPR161, NLRP1, CHD2, NAPB, PITPNB, PLD1, SELPLG, NUDT14, E2F4, TNPO1, CYB5R5, MAML1, CCAR2, PDXK, FMR1, ASAP3, POLG2, ABCD1, SCAMP5, LDLR, TMEM65, NLRP3, DHRS13, SOS2, LRRK1, ACER3, LANCL2, ANKRD11, PCDH10, EMB, AMPD3, SMARCAL1, GCNT1, PLEKHH3, NBAS, VAV1, WRN, IDS, SLC67A2, MSMO1, MED14, UBASH3A, THADA, OPRL1, MALT1, ZNF121, ATAD2B, JAG2, RBM33, KMT2D, PRRC2C, GAPT, TMEM248, C11orf21, PAK1, MOV10L1, PLXNA2, KCNN4, SMAD3, SH3RF1, RRM2B, BCL9L, TNFSF13B, SLC45A3, RLIM, TCERG1, REST, SLC38A1, GAL3ST4, RHOB, TUBAL3, PMAIP1, LDAH, SEC14L2, EFNA5, PREX1, UBR3, IKZF2, ABCC10, SESN3, RBBP6, FAM43A, MINDY1, IL18RAP, CEP78, RWDD2B, NIT1, RGS16, ANKRD13D, BIRC2, EHHADH, ANKRD9, HMGCL, RRN3, NUDT16, LMBR1, TCTN3, IL6ST, SLC35F2, NRARP, SEMA3G, ST3GAL2, FHL3, KLF3, C1orf116, EPHA4, ZNF276, CXXC5, NKD1, CSNK1G2, DYNC1H1, NDUFA8, SH3GL1, TOR4A, CBR1, FANCE, NRIP1, NBPF1, BCL2L11, TMEM40, ITGA5, MACF1, MINAR1, DIPK2A, PDE7A, FGFR3, ELK4, PLD6, ZBTB4, GPR132, IGSF3, IL6R, SLC25A29, CSF2RB, TRAF4, OGG1, SYTL4, WSB1, KAZALD1, STYK1, NFE2, DCAF16, TBC1D16, CRPPA, NLRC3, DHRS3, RAB37, SLC7A5, NCKAP1, SHANK3, STUM, BTAF1, ILK, GBGT1, CPAP, ZNF653, SPOPL, RAP2C, PCM1, SACK1A, NHSL1, SLC20A1, TLCD1, RASL10A, XPC, FES, CACUL1, EFNB1, PRIMPOL, EEF2KMT, SOCS4, PLXNA4, SRBD1, RGS18, ARFGEF3, TSPAN18, NOSTRIN, RBMX, CYB561, INPP5F, CTTN, MEIOC, RPP25L, UBA5, LPAR6, PUM2, SLC30A7, XBP1, SESN1, STX3, PAPSS2, EHD1, JAZF1, IL1B, BCL2L12, RASGRP2, NXF3, STRIP2, CDK2AP2, INO80D, ADAMTS10, ARIH2, ADAM22, SPOUT1, ZNF594, MBNL2, HK2, TMEM91, SKI, MEF2A, BOD1L1, SP7, LRRC20, SLFN11, WDFY2, MTERF2, NLGN3, ZMYND11, LGR4, RFXANK, FCHSD2, LIPH, UGDH, UBTD1, CERS2, ID1, RUMY1, MIS18BP1, CEP131, PLEK, SLC25A4, FLRT2, SLC33A2, CRISP3, SMIM12, DVL3, ZC3HAV1, NFATC1, CLIP2, ZMYM3, LNX2, TESMIN, FOCAD, PPARGC1B, ST8SIA4, TTC5, NRP1, MOB1B, STK24, CREBZF, PTGS2, NIPBL, SDE2, LYSMD2, FUBP1, ELMO2, FAXDC2, NECTIN2, GSK3B, RESF1, GPR75, RNF167, XIRP2, SH3BP1, MAP1S, MAP4K4, TNRC6A, AURKA, FOXJ2, PHTF1, USP9X, SAFB2, FAAP100, CREB5, IKZF3, CCDC34, TMEM170B, RELB, DYNLT5, TMEM101, PCYT2, PHACTR2, SPHK2, TTC32, TUBB1, OTUD3, SYT15, GYPB, IL9R, PAFAH1B1, SWT1, OSBPL6, EP400, CLK1, RAB2A, JMJD1C, FHL2, WAC, TSEN54, ZNF704, NMT2, SEPTIN9, HSPA8, PAN3, ICAM5, IER3, MBP, PIP5K1C, CD2, CEP70, ZBTB46, ARHGAP21, RASSF3, PNISR, AMPD2, CPS1, CDC42BPA, HEY2, AHNAK, HDDC3, FSCN1, PLA2G4A, ELAPOR2, CPED1, SIPA1L3, ENC1, GP6, FHOD1, VEGFA, CNR1, SH2D3C, CDH26, OSBPL8, NDFIP2, ANO7, ANKRD10, IER5, WWC2, DOK4, EEFSEC, CPSF6, GATA2, ZFP36L1, PARP8, SPRED1, TAB2, BCR, LRRC75A, TSPOAP1, CCDC93, YWHAZ, CDIPT, FHIP2A, LMO7, KLRG1, HIP1R, NR3C2, CTR9, CD44, FNDC3B, ARG2, PSMG4, NR2F6, MED13L, CREBBP, CEP57L1, ECE1, ECPAS, CPEB4, MEF2C, LPCAT2, ARID2, SYK, SS18, HERC1, SMAD7, ENDOD1, PSMB5, SNX30, SLC16A5, ALDH1B1, C1orf226, NECAP2, CPEB3, ANKH, FREM1, ASH1L, PIAS2, CFLAR, DOK3, ATP1B1, DNAAF5, CBX2, KYAT3, SCAF11, PGP, ATPSCKMT, SAMD9L, NT5DC1, TET3, PROX2, BAMBI, CYTH4, LRP5, CFAP161, MAP3K8, TRIM38, EWSR1, RGS19, ALDH9A1, ATP7B, BHLHE40, NEU1, STRIP1, FBH1, SLC9A3, TMEM223, ANKRD13C, LPCAT1, ITCH, FNIP1, ST6GALNAC4, AHR, PCGF5, TSC22D1, RAI1, VDR, NUDT2, CBL, GRB10, DUSP2, TEF, ELK3, SLAMF6, ADAMTS1, TMCC2, PDE4A, LIMK2, NFATC2, SEMA4D, MTMR4, TMEM160, STARD4, MICALL2, TNRC18, SRMS, BRSK1, FST, ERN1, KIAA1958, PPP1R9A, RAC2, BPTF, RICTOR, RALGDS, KIAA0319L, INPPL1, SLA, LIN54, EXOC1, MMP14, LTB4R, SLC25A11, CENPF, LRRC32, LYN, TP63, KLF10, CCDC61, ADORA2B, AGO3, EPAS1, EPB41L4A, FUZ, ELF1, RNF44, WNT11, PDE3A, MAVS, MRPL12, PRR9, MYO1C, CCDC102A, NRROS

Column: elife-61405-fig6-data1.xlsx-CMK_STAG2mt_4hr_vs_0hr_DESEQ-hgnc_symbol
Caption: STAG2-/- and regulation pattern (up- or downregulation). Source data is available for C,D in **Figure 6—source data 1**  Gene expression data for Figure 6
Genes (824): SLC25A29, BTAF1, ZC3H4, SMARCAL1, CBFB, PARP8, ACOT13, ERLEC1, PLXNA2, PTPRB, NCOR2, NBPF1, CRPPA, FLRT2, KAZALD1, NKD1, USP7, SRRD, ENC1, ICAM5, PIM1, CCDC102A, GATAD2B, EEF2KMT, GSK3B, ANKMY1, CHSY1, MAML1, COG6, CRISP3, RFFL, HDDC3, MEF2C, TSPAN14, TNRC6A, KIAA0319L, GPR35, KIFC3, ZNF641, ADGRG1, PROX2, SMG1, CSNK1G2, COPS7A, AGO3, EMB, SLC71A2, PPM1H, SLC33A2, MAP3K1, TTC32, NFIA, PDE4A, ATF7IP2, ALDH9A1, ILK, IFFO2, MINAR1, FUZ, RRM2B, MORC3, OSBPL6, ST6GALNAC4, CYTH4, RAB37, STX3, TLCD1, MPV17L2, SLC48A1, SP7, ERN1, CDK6, SLC67A2, SWT1, GFM2, CCDC93, DOK3, ACSL1, MAPKAPK2, KDM5B, ARIH2, THUMPD1, ARFGEF3, PLXNA4, ARFGEF1, NOS3, CHSY3, RASSF5, CDK17, RASA3, KLF13, SDC4, OGG1, EPAS1, CHKA, PSD4, MTHFR, ADAMTS1, NLRC5, SOS2, ANKRD9, ZNF594, SPRED2, SLC20A1, SLC38A1, VEGFA, RNF44, AMPD2, TSC22D1, ARHGAP11B, RNF103, CCR7, MVK, ATF5, EHHADH, ABCC10, MICAL2, C11orf21, ZC3HAV1, GJB2, INPPL1, BTBD7, CPEB3, STYK1, CBL, GFI1B, CFAP161, SLC25A11, IKZF2, SLC25A4, SS18, YWHAZ, IL18RAP, MAP3K8, RALGDS, MYO10, ARID5A, CCDC61, ABCD3, SLA, ARFIP2, IL6R, TULP4, CPED1, SULT1B1, ATP1B1, PSKH1, DOK4, TASOR2, WDFY2, ADAMTS10, FAXDC2, OSBPL8, TLK1, CFLAR, ANKRD13D, FAAP100, KLF3, GPR161, HEY2, LDLR, KYAT3, SP2, PGP, SWAP70, SLFN11, RHOH, MIS18BP1, NHSL3, RGS16, ZNF653, ZMYND11, NUDT16, CD2, NUDT14, TMEM248, EPDR1, KIAA1958, GGA2, FSIP1, CYB561, MOB1B, AFAP1, MRPL12, AMOTL1, ZNF175, RASGRP2, DMPK, INTS6L, AGO2, TES, HELZ2, FARS2, BIRC2, CMPK2, TBC1D16, SLC3A2, MIDEAS, CPEB4, ATP7B, RNF166, PCM1, NDFIP2, P2RX5, SPC25, ARID2, ZBTB46, SMAD7, GOLIM4, ARHGAP21, SPOUT1, HERC1, BRSK1, DAPK1, TRIM6, RHOB, BAZ1A, SLX4, GRK5, RHOF, EFNA5, FHOD1, DYNLT5, LNX2, SNX30, NCKAP1, XBP1, FHIP2A, BCL2L11, MAP1S, CASS4, SEC14L2, KCTD5, UCP2, CEP57L1, SFMBT1, FMNL3, MECOM, RAPGEF3, PSMB5, FCHSD2, NECTIN2, TMEM160, MTMR4, TRIM33, NARF, PAPSS2, TMEM223, MYO1C, TSC22D3, FMR1, SRBD1, SACK1A, CDH26, FOXJ2, STUM, SLC35F2, LTB4R, RLIM, LRRK1, LUC7L3, ELK3, MICAL3, CDK2AP2, PIP5K1C, AHR, SEMA4D, PUM2, XPC, RBMX, SASH3, PRR9, EEIG2, RGS19, CD48, GCLM, EPHA4, EAF2, STX1A, ITGAV, SPEN, SHMT1, MEIOC, LYN, SLC45A3, DIPK2A, CHD9, KCND1, IDS, RBMS1, RAB2A, PLD1, MSMO1, FHL2, INAFM2, CXXC5, SH3GL1, SRGAP2, PPP6R3, NLRC3, FES, NXF3, ACER3, TBC1D3F, CLIC2, ZCCHC14, TMX4, FOCAD, RICTOR, LURAP1L, KCMF1, CCAR2, FGR, INO80D, ZFP36L2, VIPAS39, SLC29A2, DDHD1, PHTF2, TBKBP1, PLEKHH3, C1orf116, PLEC, ALDH1B1, BMPR2, SKIL, GYPE, TNFSF13B, MS4A3, EXOC1, RAC2, FIG4, TCERG1, FYTTD1, ATAD2B, SKI, SUSD1, CYB5R1, NOTCH1, ASH1L, DGKH, RIPOR2, ANO7, RASL10A, CYP19A1, TSEN54, KLF10, LRRC20, DENND1B, WRN, TEF, POLA2, CYB5R5, ADAM22, HK2, HIPK3, LSG1, AMPD3, WRNIP1, TMEM129, ITGA5, TAB2, STK24, FOSB, NRP1, NR2F6, MCCC1, HIP1R, LDAH, MAVS, JAG2, NFATC1, LCOR, TTC5, ITGA4, LRRC42, CMIP, RNF167, MYD88, TMEM101, SPECC1, FANCE, CNR1, FKBP4, ANKRD13C, RESF1, MKNK2, EP300, SRMS, ZNF853, ASTN2, SAMD12, ZBTB4, EPS15, USP9X, NOM1, MACF1, ANKRD11, KDM2B, CREB5, ZNF469, DGAT2, NOS1AP, SH2D3C, RBM33, ARF4, PAK1, MED14, TET3, CSF2RB, ARHGAP27, SPRED1, RFX1, GATA2, WWC2, LGR4, WAC, ST3GAL2, TNRC18, TESMIN, ZBED4, AURKA, DDX5, RDH10, MTERF2, NECAP2, ITSN2, ELK4, TSPOAP1, IER5, SLC16A5, GPR75, NRIP1, MBNL2, TOR4A, KMT2D, CPAP, RAP2C, CPS1, CHD7, COQ8B, BTRC, EPB41L4A, CLIP2, BCL9L, DUSP2, NT5DC1, FAM110A, MPST, TUBB1, SESN3, TBL1XR1, NFE2, RSAD1, SH3TC1, SAMD9L, PGPEP1, WNT3, PAFAH1B1, NR3C2, KLRG1, E2F4, ID1, IKZF3, NMT2, NIT1, RELB, PLEKHA7, PDE3A, CMTM3, ANKH, MMP14, LEMD3, KIF21B, UBTD1, KMT2C, FGFR3, IVNS1ABP, SCAF11, PNISR, WBP1L, CEP78, CTTN, CACUL1, OSM, BAMBI, SMURF2, CDIPT, SESN1, LYSMD2, GRB10, UBR3, ITSN1, XIRP2, PMS1, NOSTRIN, LRRC75A, LPAR2, ERF, EXOC3L2, FREM1, SYTL4, VAV1, DCAF16, P2RY11, REST, NHSL1, SYT15, ARHGAP31, SFPQ, TCTN3, ABCD1, HMGCL, ST8SIA4, KCNN4, FBH1, GAL3ST4, CMAS, LIMK2, BOD1L1, INSIG1, BTN3A1, TMCC2, ECE1, INO80C, EEF2K, SIPA1L3, DHRS3, RNF43, STRIP1, PCGF5, CDC42EP2, MSRB1, ELMO2, GMPPA, BCR, LTO1, EPHB4, CLK1, INPP5F, ECPAS, UGDH, PHTF1, SACS, TRIM5, OTUD3, JMJD1C, CERS2, SH3RF1, ZNF821, MICALL2, TMEM87B, GRAP, DYNC1H1, ENDOD1, IL1B, RGS18, BNIP3, PITPNB, ZNF121, POLG2, SLC7A11, HAVCR2, RBBP6, TMBIM1, S1PR1, IL6ST, FSCN1, PPARGC1B, SLC7A5, GP5, PRRC2B, RFXANK, SPRY1, EHD1, SMC5, JADE3, C1orf226, BDH1, WASHC4, OBI1, NLRP1, MAP3K2, NEU1, PDXK, CPSF6, RRN3, PRIMPOL, TP63, PANK1, PTBP3, SLC30A5, EWSR1, THADA, PSMG4, PYCR3, CCDC34, CDKN1C, UBA5, TRIM38, CD79B, ZNF704, FOXO3, LIN54, ZFP36L1, ITCH, ADORA2B, SLCO4C1, FAM43A, SDE2, PODXL, TRAF4, ITPKB, RTKN, NFAT5, IL16, MMD, REEP5, TXNRD1, EP400, MOV10L1, NIPBL, ATPSCKMT, KRCC1, MMUT, PTPN12, CAMSAP2, PRDX1, CEP70, ARG2, CREBZF, WSB1, LIPH, USP33, CHD2, PLA2G4A, NRARP, BPTF, FNIP1, CD58, LANCL2, SPIN4, CD226, NLRP3, DVL3, GPR132, ATG10, PIAS2, GALNT10, INKA1, ARMC8, GMPR, RASSF3, SUOX, GPA33, ZMYM3, APC, STRIP2, CBX2, MINDY1, SELPLG, MAP4K4, PCYT2, SYK, PREB, TIPE2, MALT1, NRROS, PLEK, SEMA3G, IFNGR2, NUDT2, LPAR6, SMIM12, ELF1, GCNT1, SLC30A7, ABCB1, NBAS, BCL2L12, UBASH3A, ZNF296, RPP25L, IGSF3, TUBAL3, DNASE2, SH2D1B, DHRS13, CD44, FUBP1, GAPT, FHL3, DHTKD1, AP5B1, HSPA8, TSPAN18, NEK6, STARD4, ROCK2, FNDC3B, QKI, DUSP10, TMEM170B, PREX1, TMEM40, LRP5, TREML2, ETV3, ILKAP, PPP1R9A, HECTD1, MTHFD1L, ZNF407, NINJ1, TDRKH, PHACTR2, DCP1A, SYNJ2, MLLT1, ARHGEF12, EPHA1, RWDD2B, EEFSEC, TIPE1, CD82, SPHK2, RPUSD3, SOCS4, BHLHE40, PNPO, IL9R, CDC42BPA, RAI1, ATP13A3, MYO3B, PIGP, PPP4R1, PRKG2, DENND5A, SLC27A6, PAN3, THAP8, MBP, GBGT1, CTR9, TMEM63B, DAB2IP, LPCAT1, IER3, LRCH1, SAFB2, EFNB1, ANKRD10, NLGN3, RFX2, PRICKLE1, QSER1, PLD6, ANKRD50, FAM117A, NFATC2, PMAIP1, TNPO1, PCDH10, KRAS, OPRL1, BMP6, ELAPOR2, MED13L, CBR1, CREBBP, SCAMP5, GALE, SH3BP1, PRRC2C, GP6, SLC9A3, LIPE, TMEM65, AHNAK, COA3, PDE7A, DACT3, MEF2A, LPCAT2, ARHGAP11A, DNAJB1, PPP1R10, KIF20B, EHMT2, LMO7, ALS2, SPOPL, SMAD3, XAF1, CENPF, SHANK3, RUMY1, PTGS2, GYPB, ZNF276, SAMSN1, SLAMF6, LMBR1, RINL, PPP1R16B, WNT11, NSMF, VDR, ASAP3, PAQR8, JAZF1, IL10, TMEM91, OLFM2, SLC8A3, LRRC32, NAPB, MAN1A1, NDUFA8, UBC, DNAAF5, ZSWIM6, FST
